Gene lists read by software from the paper's tables and supplementary files (Rummagene). Names were converted to human gene symbols, whatever the organism studied; row order is not kept.

Genes (6): ACKR2, CENPX, DIO2, DIO3, MAB21L3, UBA7
Column: CIN2022-8496265.nxml--Datasets
Caption: The running time of seven clustering algorithms on the synthetic datasets is shown in **Table 3**  Consuming time of seven clustering methods on synthetic datasetsD1D2D3D4D5D6D7D8D9D10

Paper: PMC9556202
